Source: Rummagene, which extracts columns of genes from supplementary tables. Genes are given as human symbols even where the study used another organism, and not in the table's order.

Genes (25): ADAM9, ANLN, BCL9L, COL1A1, COL3A1, DDR1, DSG2, ECT2, FOXM1, HIF1A, INCENP, LMNB1, LYZ, MCM2, NUSAP1, OR2I1, PEG10, PRC1, PRR15L, SAA1, SAA2, SAA2-SAA4, SMC4, TOP2A, TUBA1B
Column: Table_5.xls-uniCox-Table_S5_Prognostic_analysis_of_26_m7G-related_DEGs_using_a_univariate_Cox_analysis
Caption: Click here for additional data file

Genes (24): AGO2, CYFIP1, DCP2, DCPS, EIF3D, EIF4A1, EIF4E, EIF4E2, EIF4E3, EIF4G3, GEMIN5, IFIT5, LARP1, LSM1, METTL1, NCBP1, NCBP2, NSUN2, NUDT10, NUDT11, NUDT16, NUDT3, NUDT4, WDR4
Column: Table_8.xls-drugCor-Table_S8_The_relationship_between_24_m7G_regulators_expressions_and_drug_sensitivity_using_the_CellMiner_database
Caption: Click here for additional data file

Paper: PMC9650241
